Paper: PMC11525004
Gene lists read by software from the paper's tables and supplementary files (Rummagene). Names were converted to human gene symbols, whatever the organism studied; row order is not kept.

Column: DataSheet1.xlsx-Table_S1-Unnamed_1; DataSheet1.xlsx-Table_S1-Unnamed_2
Genes (829): A2M, AANAT, ACE, ADAM10, ADAM11, ADAM12, ADAM15, ADAM17, ADAM2, ADAM23, ADAM28, ADAM29, ADAM7, ADAM9, ADCYAP1, ADGRB1, ADGRE5, ADIPOQ, ADM, ADM2, AFDN, AGRN, AGRP, AGT, AHSG, ALB, ALCAM, ALKAL1, ALKAL2, AMBN, AMELX, AMELY, AMH, ANG, ANGPT1, ANGPT2, ANGPT4, ANGPTL1, ANGPTL2, ANGPTL3, ANOS1, ANPEP, ANXA1, ANXA2, APELA, APLN, APOB, APOD, APOE, APP, AREG, ARF1, ARTN, ASIP, AVP, AZGP1, B2M, BAG6, BDNF, BGN, BMP10, BMP15, BMP2, BMP3, BMP4, BMP5, BMP6, BMP7, BMP8A, BSG, BST2, BTC, BTLA, C1QA, C1QB, C1QTNF1, C3, C4A, C4B, C4BPA, C5, CADM1, CADM3, CALCA, CALCB, CALR, CAMP, CCK, CCL1, CCL11, CCL13, CCL14, CCL15, CCL16, CCL17, CCL18, CCL19, CCL2, CCL20, CCL21, CCL22, CCL23, CCL24, CCL25, CCL26, CCL27, CCL28, CCL3, CCL3L1, CCL3L3, CCL4, CCL4L1, CCL5, CCL7, CCL8, CCN1, CCN2, CCN3, CCN4, CD14, CD160, CD177, CD1D, CD2, CD200, CD200R1, CD209, CD22, CD226, CD24, CD244, CD274, CD28, CD34, CD38, CD40LG, CD44, CD47, CD48, CD52, CD55, CD58, CD59, CD5L, CD6, CD70, CD80, CD84, CD86, CD9, CD96, CD99, CDH1, CEACAM1, CEACAM5, CEACAM6, CEACAM8, CEL, CFH, CFP, CGA, CGB3, CGN, CHAD, CIRBP, CLCF1, CLEC11A, CLEC2A, CLEC2B, CLEC2D, CLEC4G, CNTF, CNTN1, CNTN2, CNTN4, CNTN6, COL11A1, COL14A1, COL18A1, COL1A1, COL1A2, COL2A1, COL3A1, COL4A1, COL4A2, COL4A3, COL4A5, COL4A6, COL5A1, COL5A2, COL5A3, COL8A1, COL9A1, COL9A2, COL9A3, COLQ, COMP, CORT, CP, CPAMD8, CRH, CRIPTO, CRLF1, CRP, CRTAM, CSF1, CSF2, CSF3, CSH1, CTF1, CTHRC1, CX3CL1, CXADR, CXCL1, CXCL10, CXCL11, CXCL12, CXCL13, CXCL14, CXCL16, CXCL17, CXCL2, CXCL3, CXCL5, CXCL6, CXCL8, CXCL9, CYTL1, DAG1, DCN, DEFB1, DEFB103A, DEFB103B, DEFB106A, DEFB4A, DEFB4B, DHH, DKK1, DKK2, DKK4, DLK1, DLK2, DLL1, DLL3, DLL4, DNAJB11, DSC1, DSC2, DSC3, DSG1, DSG2, DSPP, EBI3, ECM1, EDA, EDIL3, EDN1, EDN2, EDN3, EFEMP1, EFNA1, EFNA2, EFNA3, EFNA4, EFNA5, EFNB1, EFNB2, EFNB3, EGF, ENAM, ENHO, EPCAM, EPGN, EPHA4, EPO, EREG, F10, F11, F11R, F12, F13A1, F2, F7, F8, F9, FAM3C, FAM3D, FASLG, FAT4, FBLN1, FBN1, FCER2, FCN2, FGA, FGB, FGF1, FGF10, FGF13, FGF16, FGF17, FGF18, FGF19, FGF2, FGF20, FGF21, FGF22, FGF23, FGF3, FGF4, FGF5, FGF6, FGF7, FGF8, FGF9, FGG, FGL1, FLT3LG, FN1, FNDC5, FSHB, FSTL1, FZD8, GAL, GALP, GAS6, GAST, GCG, GDF1, GDF11, GDF15, GDF2, GDF3, GDF5, GDF6, GDF7, GDF9, GDNF, GH1, GH2, GHRH, GHRL, GIP, GLG1, GNAI2, GNAS, GNRH1, GNRH2, GPC3, GPHA2, GPHB5, GPI, GREM1, GRN, GRP, GUCA2A, GUCA2B, GZMB, HAS2, HAVCR1, HBEGF, HCRT, HEBP1, HGF, HHLA2, HLA-A, HLA-B, HLA-C, HLA-E, HLA-F, HLA-G, HMGB1, HP, HRAS, HRG, HSP90AA1, HSPG2, IAPP, ICAM1, ICAM2, ICAM3, ICAM4, ICAM5, ICOS, ICOSLG, IFNA1, IFNA10, IFNA13, IFNA14, IFNA16, IFNA17, IFNA2, IFNA21, IFNA4, IFNA5, IFNA6, IFNA7, IFNA8, IFNB1, IFNE, IFNG, IFNK, IFNL1, IFNL2, IFNL3, IFNL4, IFNW1, IGF1, IGF2, IGFBP4, IGFL1, IGFL2, IGFL3, IGSF11, IHH, IL10, IL11, IL12A, IL12B, IL13, IL15, IL16, IL17A, IL17B, IL17C, IL17F, IL18, IL19, IL1A, IL1B, IL1RAPL1, IL1RN, IL2, IL20, IL21, IL22, IL23A, IL24, IL25, IL26, IL27, IL3, IL31, IL32, IL33, IL34, IL36A, IL36RN, IL38, IL4, IL5, IL6, IL7, IL9, INHA, INHBA, INHBB, INHBC, INS, INSL3, INSL5, ITGAV, ITGB2, JAG1, JAG2, JAM2, JAM3, JAML, KIR3DS1, KISS1, KITLG, KLRB1, KLRF1, KMT2E, KNG1, L1CAM, LACRT, LAMA1, LAMA2, LAMA3, LAMA5, LAMB1, LAMB2, LAMC2, LCN1, LCN2, LEAP2, LEFTY2, LEP, LGALS1, LGALS3, LGALS3BP, LGALS9, LGI1, LGI2, LGI3, LGI4, LHB, LIF, LILRB4, LIN7C, LIPC, LIPH, LPA, LPL, LRFN3, LRFN5, LRPAP1, LRRC4B, LTA, LTB, LTBP1, LTBP3, LTF, LY86, LY9, MADCAM1, MATN1, MBL2, MCAM, MDK, MELTF, MEPE, MFGE8, MFNG, MIA, MICA, MICB, MIF, MLN, MMP1, MMP12, MMP13, MMP2, MMP7, MMP9, MMRN2, MRC1, MSMP, MST1, MSTN, MUC1, MUC2, MUC7, MYL9, MYOC, NAMPT, NCAM1, NCR3LG1, NDP, NECTIN1, NECTIN2, NECTIN3, NECTIN4, NELL2, NGF, NID1, NID2, NLGN1, NLGN2, NLGN3, NLGN4X, NMB, NMS, NMU, NODAL, NPB, NPFF, NPNT, NPPA, NPPB, NPPC, NPS, NPVF, NPW, NPY, NRG1, NRG2, NRG3, NRG4, NRTN, NTF3, NTF4, NTN1, NTN3, NTN4, NTNG1, NTNG2, NTRK3, NTS, NXPH1, NXPH2, NXPH3, OMG, ORM1, OSM, OSTN, OXT, PCNA, PCSK9, PDCD1LG2, PDGFA, PDGFB, PDGFC, PDGFD, PDPN, PDYN, PECAM1, PENK, PF4, PF4V1, PGF, PGLYRP1, PIP, PLA2G10, PLA2G2A, PLAT, PLAU, PLG, PLTP, PMCH, PNOC, PODXL, PODXL2, POMC, POSTN, PPBP, PPY, PRG4, PRL, PRLH, PRND, PROC, PROK1, PROK2, PROS1, PSAP, PSEN1, PSPN, PTDSS1, PTGS2, PTH, PTH2, PTHLH, PTMA, PTN, PTPRC, PTPRK, PTPRM, PTPRZ1, PVR, PYY, QRFP, RAET1E, RAET1G, RAET1L, RARRES2, RBP3, RBP4, RELN, REN, RGMA, RGMB, RLN1, RLN2, RLN3, RNASE2, ROBO1, ROBO2, RPH3A, RPS19, RSPO1, RSPO2, RSPO3, RSPO4, RTN4, S100A8, S100A9, SAA1, SCGB1A1, SCGB3A1, SCGB3A2, SCT, SDC2, SECTM1, SELE, SELPLG, SEMA3A, SEMA3B, SEMA3C, SEMA3D, SEMA3E, SEMA3F, SEMA3G, SEMA4A, SEMA4B, SEMA4C, SEMA4D, SEMA4G, SEMA5A, SEMA6A, SEMA6B, SEMA6D, SEMA7A, SERPINA1, SERPINC1, SERPINE1, SERPINE2, SERPINF1, SERPING1, SERTAD1, SFRP1, SFRP2, SFTPA1, SFTPA2, SFTPD, SHANK1, SHH, SIGLEC1, SIRPA, SIRPB2, SIRPG, SLAMF1, SLAMF6, SLAMF7, SLIT1, SLIT2, SLIT3, SLITRK1, SLITRK2, SLITRK3, SLITRK5, SLITRK6, SLPI, SLURP1, SNCA, SOST, SOSTDC1, SPINK1, SPN, SPON1, SPON2, SPP1, SPX, SST, ST6GAL1, TAC1, TAC3, TAC4, TAFA4, TCN1, TCTN1, TF, TFF2, TFF3, TFPI, TG, TGFA, TGFB1, TGFB2, TGFB3, TGM2, THBS1, THBS2, THPO, TIGIT, TIMD4, TIMP1, TIMP2, TIMP3, TNC, TNF, TNFRSF14, TNFSF10, TNFSF11, TNFSF12, TNFSF13, TNFSF13B, TNFSF14, TNFSF15, TNFSF18, TNFSF4, TNFSF8, TNFSF9, TOR2A, TRH, TSHB, TSLP, UCN, UCN2, UCN3, ULBP1, ULBP2, ULBP3, UTS2, UTS2B, VASP, VCAM1, VCAN, VEGFA, VEGFB, VEGFC, VEGFD, VIM, VIP, VTN, VWF, WNT1, WNT10A, WNT10B, WNT11, WNT16, WNT2, WNT2B, WNT3, WNT3A, WNT4, WNT5A, WNT5B, WNT6, WNT7A, WNT7B, WNT8A, WNT9A, WNT9B, XCL1, XCL2, YBX1, ZG16B, ZP3

Column: DataSheet1.xlsx-Table_S1-Unnamed_4; DataSheet1.xlsx-Table_S1-Unnamed_5
Genes (690): ABCA1, ACKR1, ACKR2, ACKR3, ACKR4, ACVR1, ACVR1B, ACVR1C, ACVR2A, ACVR2B, ACVRL1, ADAM11, ADAM22, ADAM23, ADCY1, ADCYAP1R1, ADGRE5, ADGRG1, ADGRL1, ADIPOR1, ADIPOR2, ADORA1, ADORA2B, ADRA2A, ADRA2B, ADRB2, AGR2, AGTR1, AGTR2, ALCAM, ALK, AMFR, AMHR2, APCDD1, APLNR, APLP2, APP, AR, ART1, ASGR1, ASGR2, ATP1A3, ATP5F1B, ATP6AP2, ATRN, AVPR1A, AVPR1B, AVPR2, AXL, BAMBI, BCAM, BDKRB1, BDKRB2, BEX3, BMPR1A, BMPR1B, BMPR2, BOC, BRS3, BTLA, C3AR1, C5AR1, C5AR2, CADM1, CADM3, CALCR, CALCRL, CANX, CAV1, CCKAR, CCKBR, CCR1, CCR10, CCR2, CCR3, CCR4, CCR5, CCR6, CCR7, CCR8, CCR9, CCRL2, CD151, CD160, CD163, CD180, CD19, CD1A, CD1B, CD1D, CD2, CD200, CD200R1, CD200R1L, CD209, CD22, CD226, CD244, CD248, CD27, CD274, CD28, CD300LB, CD320, CD33, CD36, CD38, CD4, CD40, CD44, CD46, CD47, CD48, CD5, CD53, CD55, CD6, CD63, CD69, CD7, CD72, CD74, CD79A, CD80, CD81, CD82, CD84, CD86, CD8A, CD9, CD93, CD96, CDH7, CDON, CEACAM1, CEACAM8, CFC1, CFC1B, CFTR, CHL1, CHRM3, CHRNA7, CKAP4, CLEC14A, CLEC1B, CLEC2B, CLEC2D, CLEC4M, CMKLR1, CMKLR2, CNR1, CNTFR, CNTN1, CNTNAP1, CNTNAP2, COL13A1, CR1, CR2, CRHR1, CRHR2, CRIPTO, CRLF1, CRLF2, CRLF3, CRTAM, CSF1R, CSF2RA, CSF2RB, CSF3R, CSPG4, CTLA4, CX3CR1, CXADR, CXCR1, CXCR2, CXCR3, CXCR4, CXCR5, CXCR6, DAG1, DCBLD2, DCC, DCHS1, DDR1, DDR2, DIP2A, DPP4, DSC1, DSC3, DSG1, DSG2, DSG3, DSG4, DYSF, EDA2R, EDAR, EDNRA, EDNRB, EFNB1, EGFR, ENG, ENO1, EPCAM, EPHA1, EPHA2, EPHA3, EPHA4, EPHA5, EPHA6, EPHA7, EPHA8, EPHB1, EPHB2, EPHB3, EPHB4, EPHB6, EPOR, ERBB2, ERBB3, ERBB4, F11R, F2R, F2RL1, F2RL2, F2RL3, F3, FAP, FAS, FCGR1A, FGFR1, FGFR2, FGFR3, FGFR4, FGFRL1, FLOT1, FLT1, FLT3, FLT4, FPR1, FPR2, FPR3, FSHR, FZD1, FZD10, FZD2, FZD3, FZD4, FZD5, FZD6, FZD7, FZD8, FZD9, GALR1, GALR2, GALR3, GAS1, GCGR, GFRA1, GFRA2, GFRA3, GFRA4, GFRAL, GHR, GHRHR, GHSR, GIPR, GLP1R, GLP2R, GNRHR, GP1BA, GP6, GP9, GPC1, GPC4, GPC5, GPIHBP1, GPR135, GPR151, GPR19, GPR35, GPR37, GPR37L1, GPR39, GPR75, GRIN2D, GRM1, GRM5, GRPR, GUCY2C, GUCY2D, HAVCR1, HAVCR2, HCRTR1, HCRTR2, HHIP, HJV, HLA-F, HMMR, HRH4, HTR2C, ICAM3, ICOS, ICOSLG, IFNAR1, IFNAR2, IFNGR1, IFNGR2, IFNLR1, IGF1R, IGF2R, IGFLR1, IL10RA, IL10RB, IL11RA, IL12RB1, IL12RB2, IL13RA1, IL13RA2, IL15RA, IL17RA, IL17RB, IL17RC, IL17RE, IL18R1, IL18RAP, IL1R1, IL1R2, IL1RAP, IL1RAPL1, IL20RA, IL20RB, IL21R, IL22RA1, IL22RA2, IL23R, IL27RA, IL2RA, IL2RB, IL2RG, IL31RA, IL33R, IL36R, IL3RA, IL4R, IL5RA, IL6R, IL6ST, IL7R, IL9R, INSR, ITGA1, ITGA10, ITGA11, ITGA2, ITGA2B, ITGA3, ITGA4, ITGA5, ITGA6, ITGA7, ITGA8, ITGA9, ITGAD, ITGAE, ITGAL, ITGAM, ITGAV, ITGAX, ITGB1, ITGB2, ITGB3, ITGB4, ITGB5, ITGB6, ITGB7, ITGB8, JAM2, JAM3, JAML, JMJD6, KCNJ10, KCNJ15, KDR, KEL, KIR2DL1, KIR2DL3, KIR2DL4, KIR2DS4, KIR3DL1, KIR3DL2, KISS1R, KIT, KL, KLB, KLRB1, KLRC1, KLRC2, KLRD1, KLRF1, KLRF2, KLRG1, KLRK1, KREMEN1, KREMEN2, L1CAM, LAG3, LAIR1, LAMA4, LAMP1, LAMP2, LDLR, LEPR, LGR4, LGR5, LGR6, LHCGR, LIFR, LILRA3, LILRA4, LILRB1, LILRB2, LINGO1, LMBR1L, LPAR1, LPAR2, LPAR3, LPAR4, LRFN3, LRFN5, LRP1, LRP11, LRP2, LRP4, LRP5, LRP6, LRP8, LRRC4, LRRC4C, LSR, LTBR, LTK, LY9, MAG, MARCO, MAS1, MC1R, MC2R, MC3R, MC4R, MC5R, MCAM, MCHR1, MCHR2, MERTK, MET, MLNR, MMP24, MPL, MRC1, MRGPRX1, MRGPRX2, MST1R, MTNR1A, MTNR1B, MUSK, NCAM1, NCR1, NCR2, NCR3, NCSTN, NECTIN1, NECTIN2, NECTIN3, NECTIN4, NEO1, NGFR, NMBR, NMUR1, NMUR2, NOTCH1, NOTCH2, NOTCH3, NOTCH4, NPBWR1, NPBWR2, NPFFR1, NPFFR2, NPR1, NPR2, NPR3, NPSR1, NPY1R, NPY2R, NPY4R, NPY5R, NRCAM, NRP1, NRP2, NRXN1, NRXN2, NRXN3, NT5E, NTRK1, NTRK2, NTRK3, NTSR1, NTSR2, OGFR, OLR1, OPRD1, OPRK1, OPRL1, OPRM1, OSMR, OXTR, P2RY12, P2RY14, PDCD1, PDGFRA, PDGFRB, PECAM1, PHEX, PILRA, PILRB, PITPNM3, PLA2R1, PLAUR, PLD2, PLG, PLGRKT, PLSCR1, PLSCR4, PLXDC1, PLXDC2, PLXNA1, PLXNA2, PLXNA3, PLXNA4, PLXNB1, PLXNB2, PLXNB3, PLXNC1, PLXND1, PRLHR, PRLR, PROCR, PROKR1, PROKR2, PRTG, PTCH1, PTCH2, PTGDR, PTGDR2, PTH1R, PTH2R, PTK7, PTPRB, PTPRC, PTPRD, PTPRF, PTPRG, PTPRJ, PTPRK, PTPRM, PTPRS, PTPRZ1, PVR, PVRIG, QRFPR, RAMP1, RAMP2, RAMP3, RET, RGMB, RHBDL2, RNF43, ROBO1, ROBO2, ROBO3, ROBO4, ROR1, ROR2, RPSA, RTN4R, RTN4RL1, RTN4RL2, RXFP1, RXFP2, RXFP3, RXFP4, RYK, S1PR2, SCARB1, SCARF1, SCN5A, SCN8A, SCTR, SDC1, SDC2, SDC3, SDC4, SELE, SELL, SELP, SIGLEC1, SIGLEC10, SIGLEC5, SIGLEC9, SIRPA, SIRPG, SLAMF1, SLAMF6, SLAMF7, SLC16A1, SLC16A7, SLC40A1, SMO, SORCS3, SORL1, SORT1, SPN, SSTR1, SSTR2, SSTR3, SSTR4, SSTR5, ST14, STRA6, STX1A, TACR1, TACR2, TACR3, TBXA2R, TEK, TFR2, TFRC, TGFBR1, TGFBR2, TGFBR3, THBD, THY1, TIE1, TIGIT, TLR2, TLR4, TLR5, TLR6, TMEM67, TMIGD2, TNFRSF10A, TNFRSF10B, TNFRSF10C, TNFRSF10D, TNFRSF11A, TNFRSF11B, TNFRSF12A, TNFRSF13B, TNFRSF13C, TNFRSF14, TNFRSF17, TNFRSF18, TNFRSF19, TNFRSF1A, TNFRSF1B, TNFRSF21, TNFRSF25, TNFRSF4, TNFRSF6B, TNFRSF8, TNFRSF9, TREM1, TREM2, TRHR, TSHR, TSPAN1, TYRO3, TYROBP, UNC5A, UNC5B, UNC5C, UNC5D, UTS2R, VASN, VIPR1, VIPR2, VLDLR, VSIR, VTCN1, XCR1, ZNRF3
